Gene lists read by software from the paper's tables and supplementary files (Rummagene). Names were converted to human gene symbols, whatever the organism studied; row order is not kept.

Genes (489): ACKR4, ACP3, ACSL4, ADA, ADAM19, ADAM8, ADAM9, ADAMTS2, ADAMTS9, ADGRE2, ADGRE3, ADGRF1, ADGRF5, ADGRG6, ADGRG7, ADGRL4, ADM, AEBP1, AGPAT4, AGT, ALDOB, ALPL, ANGPTL2, ANGPTL4, ANKRD22, ANXA1, ANXA3, APIP, APLNR, APOBEC1, APOL1, APOL2, AQP9, ARFGAP3, ARID3A, ART3, ASPN, ASS1, AZGP1, BACE2, BASP1, BATF, BCL2A1, BCL6, BGN, BHLHA15, BHLHE40, BIRC3, BMAL2, C11orf96, C1R, C2, C2CD4B, C3, C4BPA, C4BPB, C5AR1, CALU, CARD6, CASP1, CASP10, CASP5, CAV1, CCDC3, CCDC88B, CCL11, CCL2, CCL20, CCL22, CCL24, CCL3, CCL4, CCN1, CD180, CD19, CD274, CD38, CD40, CD44, CD55, CD72, CD79A, CD79B, CD82, CD93, CDC25B, CDC42EP2, CDH11, CDH3, CDH5, CEACAM6, CEBPB, CFB, CFI, CFP, CHAC1, CHI3L1, CHI3L2, CHN1, CHST15, CHST2, CLDN1, CLDN2, CLEC12A, CLEC7A, CLSTN3, COL12A1, COL15A1, COL18A1, COL1A1, COL23A1, COL4A1, COL4A2, COL5A1, COL5A2, COL5A3, COL6A1, COL6A2, COL6A3, COL7A1, CPXM1, CPZ, CRELD2, CSF2RB, CSF3R, CSGALNACT1, CSTA, CTHRC1, CTLA4, CTSK, CXCL1, CXCL10, CXCL11, CXCL2, CXCL3, CXCL5, CXCL6, CXCL8, CXCL9, CXCR2, CYP7B1, DAPP1, DDIT4, DEFB4A, DERL3, DHRS9, DMBT1, DOC2B, DOK3, DPY19L1, DPYSL3, DRAM1, DUOX2, DUOXA1, DUOXA2, DYSF, ECSCR, EDNRA, ELL2, ELOVL5, ENG, ENKUR, EPHA2, ERO1A, ERRFI1, ETV7, F2R, F2RL2, F3, FADS1, FADS2, FAM167B, FBN1, FCGR2A, FCGR3A, FCGR3B, FCN1, FCRL5, FFAR2, FGF7, FGR, FIBIN, FILIP1L, FKBP11, FMNL1, FOXP3, FOXQ1, FPR1, FSCN1, FSTL1, FUT8, GBP1, GBP4, GBP5, GEM, GJA4, GLCCI1, GLRX, GNA15, GPR176, GPR183, GPX7, GPX8, GREM1, GUCY1B1, GZMB, HAPLN3, HGF, HIF1A, HK3, HSPG2, HTRA1, HTRA3, HYAL1, ICAM1, IDO1, IFIT3, IFITM1, IFITM2, IFITM3, IFNAR2, IGFBP5, IGFBP7, IGLL1, IGLL5, IKBIP, IL1R1, IL1RN, IL21R, IL23A, IL2RA, IL33, IL4I1, INHBA, IRAK3, IRF4, ISG20, ITGA2, ITGA5, ITGAV, ITGAX, ITGB6, ITLN2, JAK3, JSRP1, KCND3, KCNS3, KDELR3, KLF2, KLHL5, KLK12, KRT7, KYNU, LAIR2, LAMA3, LAMC2, LAMP3, LAX1, LCN2, LCP1, LILRA5, LILRB2, LILRB3, LILRB4, LIPG, LOXL2, LPCAT1, LPL, LTBP2, LUM, LY96, LYN, LYPD5, LYZ, MADCAM1, MAFF, MAP3K8, MCAM, MCUB, MDFI, ME1, MEF2B, MEOX1, MGAM2, MGP, MME, MMP1, MMP10, MMP12, MMP14, MMP25, MMP7, MMP9, MMRN1, MNDA, MRAP2, MSC, MXRA5, MYEOV, MZB1, NAMPT, NCF2, NCOA7, NFKBIZ, NID1, NNMT, NOS2, NOTCH3, NPTX2, NRG1, NT5DC2, OAS2, OLFM4, OLFML2B, OSMR, PAPLN, PARP14, PARP9, PCOLCE, PDCD1, PDE4B, PDGFRB, PDLIM7, PDPN, PDZK1IP1, PECAM1, PF4, PFKFB3, PHGDH, PHLDA1, PI3, PIM2, PIM3, PITPNC1, PLA1A, PLA2G2A, PLAU, PLAUR, PLEK, PLEKHS1, PLN, PMAIP1, PMEPA1, PNOC, POU2AF1, POU2F2, PPP1R18, PRDM1, PRRX1, PRRX2, PRSS21, PRSS22, PSAT1, PTAFR, PTGDS, PTGES, PTGS2, PTP4A3, PTPRC, PXDN, RAB31, RAMP3, RBPMS, REG1A, REG1B, REG3A, REG4, RGS16, RGS5, RHOD, RIPK2, RIPOR2, RND1, ROBO1, RRM2, RTEL1, S100A11, S100A7, S100A8, S100A9, S100P, SAA1, SAA2, SAMD9L, SAMSN1, SBNO2, SCARA3, SDR16C5, SELL, SELP, SEMA7A, SERPINA1, SERPINB5, SERPINB9, SERPINE1, SERPINE2, SERPINI1, SH3PXD2B, SHCBP1, SHH, SIGLEC12, SIK1, SIRPB1, SLAMF6, SLC16A14, SLC2A3, SLC6A14, SLC6A6, SLC7A11, SLC7A5, SLCO4A1, SMOX, SNPH, SNX10, SNX20, SOCS1, SOCS3, SOD2, SOX18, SPAG4, SPARC, SPHK1, SPI1, SPINK4, SPNS2, SPON2, SPP1, SRD5A3, SRGN, SRPX2, ST3GAL1, STEAP4, STOM, STS, SULF1, SULT2B1, TAC3, TACSTD2, TAGAP, TCIM, TCN1, TDO2, TESC, TFF1, TFPI2, TGFBI, TGM2, THEMIS2, THY1, TIMP1, TLR8, TM4SF1, TMC5, TMEM132A, TMEM158, TMEM163, TMEM165, TMEM92, TNC, TNFAIP2, TNFAIP6, TNFRSF10C, TNFRSF11B, TNFRSF12A, TNFRSF4, TNFRSF6B, TNIP3, TPK1, TRIB2, TRIM29, TRIM40, TTC9, TUBB3, TYMP, UBD, UNC13D, UNC5CL, VMO1, VNN1, VNN2, VSIG1, VWA1, VWF, WARS1, WNT5A, XBP1, XDH, ZBP1, ZC3H12A
Column: mmc2.xlsx-Table_S2-Supplementary_Table_2_Differentially_expressed_genes_DEGs_from_sample_of_ulcerative_colitis

Genes (468): ACKR4, ACP3, ACSL4, ACTG2, ADAM9, ADAMTS2, ADGRF1, ADGRG6, ADGRL2, ADGRL4, ADM, AGR2, AGT, ALPL, ANGPTL2, ANGPTL4, ANKRD22, ANO6, ANXA1, ANXA2, ANXA3, ANXA5, APCDD1, APIP, APLNR, APOC2, APOL1, AQP9, ARFGAP3, ASPHD2, ASRGL1, ASS1, ATF3, AZGP1, B3GNT7, BACE2, BAG2, BASP1, BCL2A1, BGN, BHLHA15, BHLHE40, BIRC3, BMAL2, BSCL2, C1QTNF1, C2, C2CD4B, C4BPA, C4BPB, C5AR1, CADM1, CALU, CASP1, CASP4, CASP5, CAV1, CAVIN1, CAVIN3, CCDC167, CCDC3, CCL18, CCL2, CCL20, CCL24, CCL3, CCL4, CCN1, CCN2, CCR1, CD248, CD274, CD38, CD55, CD79A, CD82, CD93, CDA, CDH3, CEACAM6, CEBPB, CEBPD, CENPW, CFB, CFI, CHAC1, CHI3L1, CHI3L2, CHN1, CHPF, CHST2, CKLF, CLDN1, CLDN12, CLDN2, CLEC4A, CLEC7A, COL12A1, COL4A1, COL4A2, COL5A2, COL6A3, COL7A1, CPA3, CPXM1, CPZ, CRELD2, CRIP2, CSF3R, CSTA, CTHRC1, CTSE, CTSK, CXCL1, CXCL10, CXCL11, CXCL16, CXCL2, CXCL3, CXCL5, CXCL6, CXCL8, CXCL9, CXCR2, DAPP1, DCN, DDIT4, DEFB4A, DERL3, DIO2, DNAJB9, DNAJC10, DOC2B, DRAM1, DUOX2, DUOXA1, DUOXA2, DUSP1, DYSF, EAF2, ECSCR, EDNRA, EGR1, ELL2, ENKUR, EPHA2, ERO1A, ETV7, F2R, F2RL2, FADS1, FADS2, FAM167B, FAM177B, FBXO6, FCER1G, FCGR1A, FCGR2A, FCGR3A, FCGR3B, FCN1, FFAR2, FFAR4, FGF7, FIBIN, FILIP1L, FKBP11, FOS, FPR1, FSCN1, FSTL1, FUT8, G0S2, GALNT5, GBP1, GBP5, GCG, GDF15, GEM, GFUS, GJA1, GJA4, GJB3, GLDN, GLRX, GNA15, GPR176, GPR183, GPX2, GPX7, GPX8, GREM1, GUCY1B1, GZMB, HAPLN3, HBA2, HDGFL3, HGD, HGF, HIF1A, HLA-DRA, HOXB13, HOXD13, HSD11B1, HSPA13, HTRA1, HTRA3, ICAM1, IDO1, IFI16, IFI30, IFI6, IFIT3, IFITM2, IFITM3, IGFBP5, IGFBP7, IGLL1, IGLL5, IKBIP, IL1RN, IL23A, IL2RA, IL33, INHBA, IRS1, ISG20, ITGA2, ITGA5, JSRP1, JUNB, KCND3, KCNE3, KDELR3, KLF2, KLK12, KRT7, KYNU, LAIR2, LAMC2, LAX1, LCN2, LGALS1, LILRA5, LILRB3, LMAN1, LOXL2, LPCAT1, LUM, LY96, LYN, LYPD5, LYZ, MADCAM1, MAFF, MANF, MASP1, MCAM, MCUB, MDFI, MDK, ME1, MEF2B, MEOX1, MFAP2, MFAP5, MGP, MME, MMP1, MMP10, MMP12, MMP7, MMP9, MMRN1, MNDA, MTHFD2, MUC1, MYEOV, MYOF, MZB1, NAMPT, NCF2, NDUFC2-KCTD14, NEBL, NID2, NNMT, NOS2, NOTCH3, NPTX2, NQO2, NT5DC2, NUCB2, OLFM1, OLFM4, OLFML2B, OSMR, PCOLCE, PCSK1, PDE4B, PDLIM4, PDP1, PDPN, PDZK1IP1, PECAM1, PF4, PFKFB3, PGM3, PHLDA1, PHLDA2, PI3, PILRA, PIM2, PIM3, PLA1A, PLA2G2A, PLAU, PLAUR, PLEK, PLN, PLS3, PMEPA1, PNOC, PPA1, PRAC1, PRDX4, PRRX1, PRRX2, PRSS22, PSAT1, PSMB9, PTAFR, PTGES, PTGFR, PTGS2, PTP4A3, QSOX1, RAB31, RAMP1, RAMP3, RBP4, RBPMS, REG1A, REG1B, REG4, RGS1, RGS2, RGS5, RHOD, RIPK2, RND1, RPL22L1, RPL39L, S100A11, S100A8, S100A9, S100P, SAA1, SAA2, SAMD9L, SAMSN1, SDF2L1, SDR16C5, SEC11C, SEC24D, SELENOM, SELL, SELP, SERPINA1, SERPINB5, SERPINB8, SERPINE1, SERPINE2, SERPING1, SERPINI1, SGMS1, SIK1, SLC15A1, SLC16A14, SLC2A3, SLC40A1, SLC6A14, SLC7A11, SLC7A5, SLCO4A1, SLPI, SMOX, SNPH, SNX10, SOCS1, SOCS3, SOD2, SOD3, SOX18, SPAG4, SPARC, SPHK1, SPINK1, SPINK4, SPINK5, SPNS2, SPON2, SRD5A3, SRGN, SRM, SSR4, ST3GAL1, ST3GAL4, STAT1, STEAP4, STS, SULF1, TAGLN, TBXAS1, TCIM, TCN1, TENT5C, TESC, TFF1, TFPI, TFPI2, TGFBI, TGM2, THY1, TIMP1, TLR2, TLR8, TM4SF1, TMEM132A, TMEM158, TMEM163, TMEM165, TMEM263, TMEM45A, TMEM92, TNC, TNFAIP6, TNFRSF10C, TNFRSF11B, TNFRSF12A, TNFRSF4, TNFRSF6B, TNFSF11, TNIP3, TPK1, TPM4, TRIB2, TRIM29, TTC9, TUBB2A, TUBB3, TUBB6, TUSC3, TWSG1, TYMP, UBD, VMO1, VNN1, VNN2, VSIG1, VWA1, VWF, WARS1, WNT5A, XBP1, XDH, ZBP1, ZC3H12A, ZG16B
Column: mmc2.xlsx-Table_S2-Unnamed_3

Genes (82): ABCC5, ADRA2A, ALDH1L1, ALDOB, ANPEP, APOBEC1, ARHGAP4, AVIL, B4GALNT2, BMF, CAPN8, CCDC9B, CCL11, CCL24, CFI, CPT1B, CSAD, CYP2B6, CYP2C18, CYP2C9, ETNK1, EYA2, FAM3B, FGFR2, FRMD1, GABRE, GBA3, GNRH1, GOLGA8A, GPC3, HAS3, HKDC1, HOXB2, HOXB3, HOXB5, HOXB6, HOXB8, IGFBP2, KDM5D, KIFC2, KLF8, KRT12, LENG8, LPIN3, LSMEM1, LY6G5B, MEP1B, NKTR, NPIPB15, NPIPB3, NPIPB5, NR1H4, OASL, OLFM4, PITX2, PLA2G4B, PLAGL1, PRAP1, PROM1, PRRT2, PTGDS, RCN3, RNF207, RSRP1, SAP25, SEC31B, SIRAL2, SLC14A2, SLC20A1, SLC23A3, SLC37A2, SLC38A4, SLC51A, SLC9A3, SMIM5, SPACA4, SRRM2, SVOPL, TMEM139, TRPV1, VEGFA, ZC3H12A
Column: mmc2.xlsx-Table_S2-Unnamed_6

Genes (235): ABCA8, ABCB1, ACADS, ACSF2, ADH1B, ADH1C, ADIRF, AHCYL2, AIFM3, AKAP19, ALPI, AMACR, AMN, AMT, APOBEC3B, APPL2, AQP8, ARHGAP44, ARSD, ASPG, B3GNT7, B3GNT8, BCAT2, BEST2, BEST4, BMP3, C8orf33, CA1, CA12, CA2, CA7, CAMK2N1, CAPN13, CCDC183, CD177, CDHR1, CDKN2B, CES2, CFD, CHAD, CHGA, CHP2, CKB, CLCN2, CLDN8, CNGA1, CNNM2, CNTFR, CPA6, CPT1A, CRYBA2, CWH43, CYP27A1, CYP2J2, CYP2S1, CYP3A4, CYP4F12, DAO, DDAH2, DHRS11, EDN2, EFNA1, ENDOD1, ENTPD5, ENTPD8, EPB41L4B, EPHX2, EXPH5, FABP1, FAM151A, FCGRT, FEV, FGFR3, FRMD1, FRZB, FXYD1, FXYD3, GAL3ST1, GAL3ST4, GALNT12, GDPD2, GHR, GLDN, GLOD5, GLP2R, GUCA2A, GUCA2B, H4C5, HAVCR1, HEPACAM2, HMGCS2, HOXB13, HRCT1, HSD11B2, HSD3B2, IGSF9, IL1R2, INPP5J, ISX, ITPKA, KCNK5, KLK1, LCN15, LEAP2, LGALS2, LRRN2, LTK, LYPD8, MAB21L4, MAOA, MB, MCOLN2, MEP1A, MMP28, MS4A12, MT1E, MT1F, MT1G, MT1H, MT1M, MT1X, MT2A, MT3, MYO1A, NAAA, NAALADL1, NBPF1, NEU4, NEURL1, NEURL1B, NHERF4, NPY, NPY4R, NXPE4, OAF, OSR1, OTOP2, PADI2, PAQR5, PCK1, PCSK1N, PDE6A, PDE9A, PDZK1, PER3, PGAP3, PHLPP2, PIGZ, PLA2G12B, PLCD1, PLCD3, PLEKHG6, PPARGC1A, PRDX6, PRKG2, PRR15, PTN, PXMP2, PYY, RAB40B, RAPGEFL1, RASD1, RBM24, RETSAT, RFLNA, RHOU, RIMKLA, RNASE1, RNF152, RUNDC3B, SATB2, SCGN, SCNN1B, SELENBP1, SGK2, SLC13A2, SLC16A9, SLC17A4, SLC19A3, SLC20A2, SLC22A5, SLC25A23, SLC26A2, SLC26A3, SLC30A10, SLC36A1, SLC39A5, SLC4A4, SLC60A1, SLC6A19, SLC9A2, SORBS3, SOWAHA, SOX12, SPIB, SPINK2, SPMIP6, SST, STAP2, STARD10, SULT1A1, SULT1A2, TBX1, TEF, TFCP2L1, THRB, TM4SF5, TMED6, TMEM171, TMEM72, TMEM98, TMIGD1, TNNC2, TPH1, TRABD2A, TRPM4, TRPM6, TSPAN7, TTR, TUBAL3, UGT1A8, UGT2A3, USP2, VDR, VIL1, VIPR1, VLDLR, VSIG2, VSTM2A, WNK4, WSCD1, XPNPEP2, ZBTB7C, ZG16, ZNF575
Column: mmc2.xlsx-Table_S2-Unnamed_9

Genes (328): ABAT, ABCB1, ABCC3, ABCC5, ABCG2, ABO, ABR, ACAD10, ACADS, ACOX1, ACSF2, ADCY6, ADH1C, ADIRF, AGAP6, AGFG2, AHCYL2, AIFM3, AKAP1, AKR7L, AMT, AMY2B, ANK3, ANO7, ANO9, ANPEP, APOBEC3B, APPL2, AQP7, AQP8, ARHGAP44, ARPIN-AP3S2, ASAP3, AVIL, B3GNT8, B4GALNT2, BAIAP2L2, BDH1, BEST2, BEST4, BMP3, BRINP3, BSG, BTNL3, C1orf115, CA1, CA12, CA2, CAMK2N1, CAPN3, CCDC183, CCDC9B, CCL13, CCNJL, CCNL2, CD177, CDC14A, CDHR1, CDHR5, CDK18, CDK20, CDK3, CDKN2B, CEMP1, CES2, CES3, CGN, CHAD, CHKA, CHP2, CLCN2, CLDN15, CMBL, CNGA1, CNKSR3, CNNM4, CNTFR, CNTN3, CPT1A, CPT1B, CSAD, CWH43, CYP2B6, CYP2C9, CYP2D6, CYP4F12, CYP4F2, D2HGDH, DAO, DDC, DEFB1, DHRS11, DISP2, DNAI4, DQX1, DTX4, EDN1, EDN2, EDN3, EFNA1, ENGASE, ENTPD5, EPB41L1, EPB41L4B, EPHX2, ERBB2, ESPN, ETNK1, EYA2, FABP1, FGFR2, FGFR3, FLNB, FRMD1, GABBR1, GABRE, GBA3, GCNT2, GDPD2, GLB1L2, GLYCTK, GNA11, GNRH1, GOLGA8A, GUCA2A, GUCA2B, GXYLT2, HMGCS2, HNF4A, HOXA3, HOXA5, HOXA6, HOXA9, HOXB3, HOXB5, HOXB6, HOXB9, HOXD4, HSD11B2, HSD17B2, HSD3B2, IGSF9, IL11RA, INPP5J, ISX, KCNK5, KIFC2, KLF8, KRT12, LENG8, LETM1, LGI4, LPIN3, LRRC19, LRRN2, LSMEM1, LTK, LY6G5B, LYPD8, MAGI1, MAMDC4, MAOA, MAPK8IP3, MAPRE3, MAST2, MAVS, MB, ME3, MEP1A, MEP1B, MGLL, MIER3, MIGA2, MOCS1, MOGAT3, MS4A8, MTMR11, MYO15B, MYO1A, MYO1D, NAALADL1, NBPF1, NDRG1, NEURL1B, NHERF1, NHERF4, NOL4L, NPIPB15, NPIPB3, NPIPB5, NPY, NPY1R, NR1H4, NR1I2, NXPE2, OSBPL1A, OSBPL7, OTOP2, PADI2, PAQR5, PBLD, PCK1, PCSK5, PDE6A, PDE8A, PDK2, PGAP3, PHGR1, PHLPP2, PIGZ, PILRB, PITX2, PLA2G12B, PLA2G4B, PLCD1, PLCD3, PLCE1, PLEKHG6, PLEKHH1, PLXNA2, POU2AF3, PPARG, PPARGC1A, PPARGC1B, PRAP1, PRKG2, PRR15, PRRT2, PTGDR, PTPRF, RAD52, RAPGEFL1, RAVER2, RDH5, RETSAT, RHOU, RNF157, RNF207, RNPC3, RSRP1, SAP25, SATB2, SCIN, SCUBE2, SEC31B, SELENBP1, SEMA5A, SEMA6A, SGK2, SHROOM1, SIRAL2, SLC16A1, SLC16A5, SLC17A4, SLC19A3, SLC20A1, SLC22A23, SLC22A5, SLC23A1, SLC23A3, SLC25A23, SLC25A34, SLC26A2, SLC26A3, SLC30A10, SLC35G1, SLC36A1, SLC37A2, SLC38A4, SLC39A5, SLC3A1, SLC4A10, SLC4A4, SLC51A, SLC51B, SLC6A7, SLC9A2, SLC9A3, SMIM5, SOWAHA, SPACA4, SPHK2, SPIRE2, SPMIP4, SRRM2, STBD1, SUGCT, SULT1A1, SULT1A2, SVOPL, SYNE2, TCEA3, TINCR, TLCD4, TM6SF2, TMEM171, TMEM37, TMEM63C, TMEM72, TMIGD1, TMT1B, TP53INP2, TRABD2A, TRPM4, TRPM6, TRPV1, TRPV3, TSEN2, TSPAN7, TTLL3, TUBAL3, UGT1A1, UGT1A10, UGT1A8, UGT2A3, URAD, USP2, VIL1, VIPR1, VSIG10, VSTM2A, WSCD1, XPNPEP2, YBX2, ZBTB7C, ZCCHC14, ZNF439, ZNF575
Column: mmc2.xlsx-Table_S2-Unnamed_12

Genes (102): ALDOC, APOBEC3C, APOC1, B3GALT5, B3GNT7, BAMBI, C8orf33, CA1, CA7, CAPN13, CCL18, CD14, CHST5, CKB, CLDN8, CPA6, CRIP1, CRYBA2, CTSE, CYP3A4, EFNA3, EPHA3, FAM3C, FAM3D, FEV, FFAR4, FN1, FOXA2, G0S2, GAL3ST1, GALNT5, GCG, GDF15, GHR, GJB3, GLDN, GNE, GPNMB, HBA1, HBA2, HBB, HLA-G, HOXA13, HOXB13, HOXD11, HOXD13, IL1R2, INSL5, INSM1, LCN15, LEFTY1, LGALS2, MELTF, MFAP5, MME, MMP28, MT1E, MT1M, MT3, MUC12, OSR1, PCSK1N, PDZK1, PLA2G10, PLLP, PRAC1, PRAC2, PTN, PYY, QPRT, RARRES2, RBM24, RBP4, RNASE1, SCG2, SCGB2A1, SCGN, SCNN1B, SFTPA2, SLC13A2, SLC15A1, SLC28A2, SLC60A1, SLC6A19, SLPI, SOX12, SPINK2, SPINK5, SPON1, SST, ST3GAL4, ST6GALNAC6, SULT1C2, TBX1, TBX10, TFF1, TMEM200A, TNNC1, TTR, TUSC3, UCN3, WFDC2
Column: mmc2.xlsx-Table_S2-Unnamed_15

Genes (299): ABAT, ABCA8, ABCB1, ABCC3, ABCG2, ABO, ABR, ACAD10, ACADS, ACOX1, ACSF2, ADCY6, ADH1C, ADIRF, AGFG2, AHCYL2, AIFM3, AKAP1, AKAP19, ALPI, AMACR, AMN, AMT, ANK3, ANO7, ANO9, APOBEC3B, APPL2, AQP7, AQP8, ARHGAP44, ARPIN-AP3S2, ARSD, ASAP3, ASPG, B3GNT8, BAIAP2L2, BCAT2, BDH1, BEST2, BEST4, BMP3, BRINP3, BSG, C1orf115, CA1, CA12, CA2, CA7, CAMK2N1, CCDC183, CCDC9B, CCNJL, CD177, CDC14A, CDHR1, CDHR5, CDK18, CDK3, CDKN2B, CES2, CES3, CGN, CHAD, CHKA, CHP2, CLCN2, CLDN15, CMBL, CNGA1, CNKSR3, CNNM2, CNNM4, CNTFR, CNTN3, CPT1A, CWH43, CYP27A1, CYP2D6, CYP4F12, CYP4F2, DAO, DDAH2, DDC, DEFB1, DHRS11, DNAI4, DTX4, EDN1, EDN2, EDN3, EFNA1, ENTPD5, EPB41L1, EPB41L4B, EPHX2, ERBB2, ESPN, EXPH5, FABP1, FAM151A, FCGRT, FGFR2, FGFR3, FLNB, FRMD1, FXYD1, FXYD3, GAL3ST4, GALNT12, GCNT2, GDPD2, GLB1L2, GLOD5, GLP2R, GNA11, GUCA2A, GUCA2B, H4C5, HAVCR1, HEPACAM2, HMGCS2, HNF4A, HOXA3, HOXA5, HOXB9, HRCT1, HSD11B2, HSD17B2, HSD3B2, IGSF9, INPP5J, ISX, ITPKA, KCNK5, KLK1, LEAP2, LETM1, LGI4, LRRC19, LRRN2, LTK, LYPD8, MAB21L4, MAGI1, MAOA, MAST2, MAVS, MB, ME3, MEP1A, MGLL, MIER3, MIGA2, MOGAT3, MS4A12, MS4A8, MT1E, MT1F, MT1G, MT1H, MT1M, MT1X, MT2A, MTMR11, MYO15B, MYO1A, MYO1D, NAAA, NAALADL1, NBPF1, NDRG1, NEU4, NEURL1, NEURL1B, NHERF1, NHERF4, NOL4L, NPY, NR1I2, NXPE4, OAF, OSBPL1A, OSBPL7, OTOP2, PADI2, PAQR5, PBLD, PCK1, PCSK5, PDE6A, PDE8A, PDE9A, PDK2, PGAP3, PHGR1, PHLPP2, PIGZ, PLA2G12B, PLCD1, PLCD3, PLCE1, PLEKHG6, PLEKHH1, PLXNA2, PPARG, PPARGC1A, PPARGC1B, PRAP1, PRDX6, PRKG2, PRR15, PTGDR, PTPRF, PXMP2, RAB40B, RAPGEFL1, RAVER2, RDH5, RETSAT, RFLNA, RHOU, RNF152, RNF157, RUNDC3B, SATB2, SCIN, SCNN1B, SELENBP1, SEMA6A, SGK2, SHROOM1, SLC16A1, SLC16A5, SLC16A9, SLC17A4, SLC19A3, SLC20A2, SLC22A23, SLC22A5, SLC23A1, SLC25A23, SLC25A34, SLC26A2, SLC26A3, SLC30A10, SLC35G1, SLC36A1, SLC39A5, SLC3A1, SLC4A4, SLC51B, SLC9A2, SORBS3, SOWAHA, SPHK2, SPIB, SPIRE2, STAP2, STBD1, SUGCT, SULT1A1, SULT1A2, SYNE2, TCEA3, TFCP2L1, TINCR, TLCD4, TM4SF5, TM6SF2, TMEM171, TMEM37, TMEM63C, TMEM72, TMIGD1, TMT1B, TNNC2, TRABD2A, TRPM4, TRPM6, TSPAN7, TUBAL3, UGT1A10, UGT1A8, UGT2A3, USP2, VDR, VIL1, VIPR1, VLDLR, VSIG10, VSTM2A, WNK4, WSCD1, XPNPEP2, ZBTB7C, ZCCHC14, ZG16, ZNF575
Column: mmc2.xlsx-Table_S3-Supplementary_Table_3_Four_gene_sets_of_clustered_differentially_expressed_genes_DEGs

Genes (108): ABCC5, ADRA2A, AGAP6, AKR7L, ALDH1L1, AMY2B, ANPEP, AVIL, B4GALNT2, BTNL3, CAPN3, CAPN8, CCL13, CCNL2, CDK20, CEMP1, CPT1B, CSAD, CYP2B6, CYP2C18, CYP2C9, D2HGDH, DISP2, DQX1, ENGASE, ETNK1, EYA2, FAM3B, GABBR1, GABRE, GBA3, GLYCTK, GNRH1, GOLGA8A, GPC3, GXYLT2, HAS3, HOXA6, HOXA9, HOXB3, HOXB5, HOXB6, HOXB8, HOXD4, IGFBP2, IL11RA, KIFC2, KLF8, KRT12, LENG8, LPIN3, LSMEM1, LY6G5B, MAMDC4, MAPK8IP3, MAPRE3, MEP1B, MOCS1, NKTR, NPIPB15, NPIPB3, NPIPB5, NPY1R, NR1H4, NXPE2, OASL, PILRB, PITX2, PLA2G4B, PLAGL1, POU2AF3, PROM1, PRRT2, RAD52, RCN3, RNF207, RNPC3, RSRP1, SAP25, SCUBE2, SEC31B, SEMA5A, SIRAL2, SLC14A2, SLC20A1, SLC23A3, SLC37A2, SLC38A4, SLC4A10, SLC51A, SLC6A7, SLC9A3, SMIM5, SPACA4, SPMIP4, SRRM2, SVOPL, TMEM139, TP53INP2, TRPV1, TRPV3, TSEN2, TTLL3, UGT1A1, URAD, VEGFA, YBX2, ZNF439
Column: mmc2.xlsx-Table_S3-Unnamed_1

Genes (105): ALDOC, APOBEC3C, APOC1, B3GALT5, B3GNT7, BAMBI, C8orf33, CAPN13, CCL18, CD14, CFD, CHGA, CHST5, CKB, CLDN8, CPA6, CRIP1, CRYBA2, CYP2J2, CYP2S1, CYP3A4, EFNA3, ENDOD1, ENTPD8, EPHA3, FAM3C, FAM3D, FEV, FFAR4, FN1, FOXA2, FRZB, GAL3ST1, GCG, GHR, GJB3, GLDN, GNE, GPNMB, HBA1, HBA2, HBB, HLA-G, HOXA13, HOXB13, HOXD11, HOXD13, IL1R2, INSL5, INSM1, LCN15, LEFTY1, LGALS2, MCOLN2, MELTF, MFAP5, MMP28, MT3, MUC12, NPY4R, OSR1, PCSK1N, PDZK1, PLA2G10, PLLP, PRAC1, PRAC2, PTN, PYY, QPRT, RASD1, RBM24, RBP4, RIMKLA, RNASE1, SCG2, SCGB2A1, SCGN, SFTPA2, SLC13A2, SLC15A1, SLC28A2, SLC60A1, SLC6A19, SOX12, SPINK2, SPINK5, SPMIP6, SPON1, SST, ST3GAL4, ST6GALNAC6, STARD10, TBX1, TBX10, THRB, TMED6, TMEM200A, TMEM98, TNNC1, TPH1, TTR, UCN3, VSIG2, WFDC2
Column: mmc2.xlsx-Table_S3-Unnamed_2

Genes (618): ACKR4, ACP3, ACSL4, ACTG2, ADA, ADAM19, ADAM8, ADAM9, ADAMTS2, ADAMTS9, ADGRE2, ADGRE3, ADGRF1, ADGRF5, ADGRG6, ADGRG7, ADGRL2, ADGRL4, ADM, AEBP1, AGPAT4, AGR2, AGT, ALDOB, ALPL, ANGPTL2, ANGPTL4, ANKRD22, ANO6, ANXA1, ANXA2, ANXA3, ANXA5, APCDD1, APIP, APLNR, APOBEC1, APOC2, APOL1, APOL2, AQP9, ARFGAP3, ARHGAP4, ARID3A, ART3, ASPHD2, ASPN, ASRGL1, ASS1, ATF3, AZGP1, BACE2, BAG2, BASP1, BATF, BCL2A1, BCL6, BGN, BHLHA15, BHLHE40, BIRC3, BMAL2, BMF, BSCL2, C11orf96, C1QTNF1, C1R, C2, C2CD4B, C3, C4BPA, C4BPB, C5AR1, CADM1, CALU, CARD6, CASP1, CASP10, CASP4, CASP5, CAV1, CAVIN1, CAVIN3, CCDC167, CCDC3, CCDC88B, CCL11, CCL2, CCL20, CCL22, CCL24, CCL3, CCL4, CCN1, CCN2, CCR1, CD180, CD19, CD248, CD274, CD38, CD40, CD44, CD55, CD72, CD79A, CD79B, CD82, CD93, CDA, CDC25B, CDC42EP2, CDH11, CDH3, CDH5, CEACAM6, CEBPB, CEBPD, CENPW, CFB, CFI, CFP, CHAC1, CHI3L1, CHI3L2, CHN1, CHPF, CHST15, CHST2, CKLF, CLDN1, CLDN12, CLDN2, CLEC12A, CLEC4A, CLEC7A, CLSTN3, COL12A1, COL15A1, COL18A1, COL1A1, COL23A1, COL4A1, COL4A2, COL5A1, COL5A2, COL5A3, COL6A1, COL6A2, COL6A3, COL7A1, CPA3, CPXM1, CPZ, CRELD2, CRIP2, CSF2RB, CSF3R, CSGALNACT1, CSTA, CTHRC1, CTLA4, CTSE, CTSK, CXCL1, CXCL10, CXCL11, CXCL16, CXCL2, CXCL3, CXCL5, CXCL6, CXCL8, CXCL9, CXCR2, CYP7B1, DAPP1, DCN, DDIT4, DEFB4A, DERL3, DHRS9, DIO2, DMBT1, DNAJB9, DNAJC10, DOC2B, DOK3, DPY19L1, DPYSL3, DRAM1, DUOX2, DUOXA1, DUOXA2, DUSP1, DYSF, EAF2, ECSCR, EDNRA, EGR1, ELL2, ELOVL5, ENG, ENKUR, EPHA2, ERO1A, ERRFI1, ETV7, F2R, F2RL2, F3, FADS1, FADS2, FAM167B, FAM177B, FBN1, FBXO6, FCER1G, FCGR1A, FCGR2A, FCGR3A, FCGR3B, FCN1, FCRL5, FFAR2, FGF7, FGR, FIBIN, FILIP1L, FKBP11, FMNL1, FOS, FOXP3, FOXQ1, FPR1, FSCN1, FSTL1, FUT8, G0S2, GALNT5, GBP1, GBP4, GBP5, GDF15, GEM, GFUS, GJA1, GJA4, GLCCI1, GLRX, GNA15, GPR176, GPR183, GPX2, GPX7, GPX8, GREM1, GUCY1B1, GZMB, HAPLN3, HDGFL3, HGD, HGF, HIF1A, HK3, HKDC1, HLA-DRA, HOXB2, HSD11B1, HSPA13, HSPG2, HTRA1, HTRA3, HYAL1, ICAM1, IDO1, IFI16, IFI30, IFI6, IFIT3, IFITM1, IFITM2, IFITM3, IFNAR2, IGFBP5, IGFBP7, IGLL1, IGLL5, IKBIP, IL1R1, IL1RN, IL21R, IL23A, IL2RA, IL33, IL4I1, INHBA, IRAK3, IRF4, IRS1, ISG20, ITGA2, ITGA5, ITGAV, ITGAX, ITGB6, ITLN2, JAK3, JSRP1, JUNB, KCND3, KCNE3, KCNS3, KDELR3, KDM5D, KLF2, KLHL5, KLK12, KRT7, KYNU, LAIR2, LAMA3, LAMC2, LAMP3, LAX1, LCN2, LCP1, LGALS1, LILRA5, LILRB2, LILRB3, LILRB4, LIPG, LMAN1, LOXL2, LPCAT1, LPL, LTBP2, LUM, LY96, LYN, LYPD5, LYZ, MADCAM1, MAFF, MANF, MAP3K8, MASP1, MCAM, MCUB, MDFI, MDK, ME1, MEF2B, MEOX1, MFAP2, MGAM2, MGP, MME, MMP1, MMP10, MMP12, MMP14, MMP25, MMP7, MMP9, MMRN1, MNDA, MRAP2, MSC, MTHFD2, MUC1, MXRA5, MYEOV, MYOF, MZB1, NAMPT, NCF2, NCOA7, NDUFC2-KCTD14, NEBL, NFKBIZ, NID1, NID2, NNMT, NOS2, NOTCH3, NPTX2, NQO2, NRG1, NT5DC2, NUCB2, OAS2, OLFM1, OLFM4, OLFML2B, OSMR, PAPLN, PARP14, PARP9, PCOLCE, PCSK1, PDCD1, PDE4B, PDGFRB, PDLIM4, PDLIM7, PDP1, PDPN, PDZK1IP1, PECAM1, PF4, PFKFB3, PGM3, PHGDH, PHLDA1, PHLDA2, PI3, PILRA, PIM2, PIM3, PITPNC1, PLA1A, PLA2G2A, PLAU, PLAUR, PLEK, PLEKHS1, PLN, PLS3, PMAIP1, PMEPA1, PNOC, POU2AF1, POU2F2, PPA1, PPP1R18, PRDM1, PRDX4, PRRX1, PRRX2, PRSS21, PRSS22, PSAT1, PSMB9, PTAFR, PTGDS, PTGES, PTGFR, PTGS2, PTP4A3, PTPRC, PXDN, QSOX1, RAB31, RAMP1, RAMP3, RARRES2, RBPMS, REG1A, REG1B, REG3A, REG4, RGS1, RGS16, RGS2, RGS5, RHOD, RIPK2, RIPOR2, RND1, ROBO1, RPL22L1, RPL39L, RRM2, RTEL1, S100A11, S100A7, S100A8, S100A9, S100P, SAA1, SAA2, SAMD9L, SAMSN1, SBNO2, SCARA3, SDF2L1, SDR16C5, SEC11C, SEC24D, SELENOM, SELL, SELP, SEMA7A, SERPINA1, SERPINB5, SERPINB8, SERPINB9, SERPINE1, SERPINE2, SERPING1, SERPINI1, SGMS1, SH3PXD2B, SHCBP1, SHH, SIGLEC12, SIK1, SIRPB1, SLAMF6, SLC16A14, SLC2A3, SLC40A1, SLC6A14, SLC6A6, SLC7A11, SLC7A5, SLCO4A1, SLPI, SMOX, SNPH, SNX10, SNX20, SOCS1, SOCS3, SOD2, SOD3, SOX18, SPAG4, SPARC, SPHK1, SPI1, SPINK1, SPINK4, SPNS2, SPON2, SPP1, SRD5A3, SRGN, SRM, SRPX2, SSR4, ST3GAL1, STAT1, STEAP4, STOM, STS, SULF1, SULT1C2, SULT2B1, TAC3, TACSTD2, TAGAP, TAGLN, TBXAS1, TCIM, TCN1, TDO2, TENT5C, TESC, TFF1, TFPI, TFPI2, TGFBI, TGM2, THEMIS2, THY1, TIMP1, TLR2, TLR8, TM4SF1, TMC5, TMEM132A, TMEM158, TMEM163, TMEM165, TMEM263, TMEM45A, TMEM92, TNC, TNFAIP2, TNFAIP6, TNFRSF10C, TNFRSF11B, TNFRSF12A, TNFRSF4, TNFRSF6B, TNFSF11, TNIP3, TPK1, TPM4, TRIB2, TRIM29, TRIM40, TTC9, TUBB2A, TUBB3, TUBB6, TUSC3, TWSG1, TYMP, UBD, UNC13D, UNC5CL, VMO1, VNN1, VNN2, VSIG1, VWA1, VWF, WARS1, WNT5A, XBP1, XDH, ZBP1, ZC3H12A, ZG16B
Column: mmc2.xlsx-Table_S3-Unnamed_3

Genes (17): CHI3L1, CXCL1, CXCL3, DUOXA2, GUCA2A, MMP1, OTOP2, PDPN, PI3, S100A11, S100A8, S100A9, SAA1, SERPINA1, SLC6A14, SOCS1, TIMP1
Column: mmc2.xlsx-Table_S4-Supplementary_Table_4_Primers_for_real_time_polymerase_chain_reaction

Paper: PMC11804533
